Paper: PMC11570480
Gene lists read by software from the paper's tables and supplementary files (Rummagene). Names were converted to human gene symbols, whatever the organism studied; row order is not kept.

Column: main.nxml-Table_2-Name
Genes (18): BTRC, FBXO5, FBXW2, FBXO11, FBXW12, SKP2, FBXO8, CCNF, FBXO10, FBXO31, FBXO9, FBXL17, FBXO6, FBXO2, FBXO4, FBXO7, FBXL2, FBXO3
